Paper: PMC12372110
Gene lists read by software from the paper's tables and supplementary files (Rummagene). Names were converted to human gene symbols, whatever the organism studied; row order is not kept.

Column: epidemiologia-06-00041.nxml-Table_2-Marker
Genes (5): CCL18 CCL4 CXCL10 IL6 IL7

Column: epidemiologia-06-00041.nxml-Table_3-Genes
Genes (11): CD226 CD247 CD38 CTLA4 IRAK1 IRF5 MFAP5 MMP7 SDC1 SPINT2 STAT4
